Paper: PMC5092045
Gene lists read by software from the paper's tables and supplementary files (Rummagene). Names were converted to human gene symbols, whatever the organism studied; row order is not kept.

Column: elife-20337-fig1-data4.xlsx-Fig_S1c_d-Unnamed_6
Caption: (r > 0.99 for Hum-ESCCORT-neurons and mouse neurons respectively, Figure 1—figure supplement 1c, 1d, **Figure 1—source data 4**)  Data set relating to Figure 1—figure supplement 1c–d.DOI: http://dx.doi.org/10.7554/eLife.20337.007
Genes (9): FOSL2 FOS NPAS4 ARC SLC2A3 SIK1 PER1 FOSB BDNF
